Source: Rummagene, which extracts columns of genes from supplementary tables. Genes are given as human symbols even where the study used another organism, and not in the table's order.

Genes (18): ALDH3B1 ARRB2 EDN1 EFNB2 GSTM1 GSTM2 GSTO2 GSTT1 GSTZ1 KIT LCK LTC4S MGST1 SLC22A16 SLC22A4 SLC22A5 SLC25A20 SRC
Column: fonc-10-575461.nxml--gene
Caption: drive the gene set results, we list genes present in multiple gene sets in **Table 4**  Genes present in multiple gene setsSLC22A5SRCGSTM1GSTM2SLC22A16SLC22A4ALDH3B1ARRB2EDN1EFNB2GSTO2GSTT1GSTZ1KITLCKLTC4SMGST1SLC25A20

Genes (99): ABHD18 ACOX3 ADIPOR2 ANAPC1 ASAP1 BMP2K CAPN5 CAST CDIP1 CDKN2C CFAP410 CNBP CNN3 CPQ CSTA CTPS1 CTR9 CTSZ CXXC5 DAB2 DOK4 ELAPOR2 ERAP1 FKBP14 FKBP1A GPATCH4 GPC2 GPR35 GRK5 HADHB HBZ HNRNPH1 HOMER2 IRX3 ITPR3 KAT7 KCNJ15 KIT LACTB LAPTM4A LILRA5 LIPT1 LYPD2 MAPKAPK2 METTL17 MLH3 MORF4L1 MSH3 NELFCD NPL PARM1 PHGDH PIGV PLD2 PRICKLE1 PRKCE PTER PUS1 PYGL RBP7 RCE1 RHCE RHD RIMS3 RNASE4 RNASEH2B RNF214 RPL7A S1PR3 SBF2 SCAMP5 SELL SERPINB2 SHOC2 SIGLEC9 SIRT4 SLC22A4 SLC22A5 SLC25A11 SLC2A9 SLC30A1 SLX9 SMG8 STEAP4 SULF2 SULT1A1 TARBP1 TCFL5 TESK2 TFG TNFRSF21 TOX2 TPM2 TRAF3 TTI1 UBTD1 VPS25 ZDHHC9 ZFYVE1
Column: Table_1.docx-0-Unnamed_0
Caption: the second shows down-regulated genes. We show the full list of 100 genes in **Supplementary Table 1**  Click here for additional data file

Paper: PMC7594625
